Paper: PMC5716545
Source: Rummagene, which extracts columns of genes from supplementary tables. Genes are given as human symbols even where the study used another organism, and not in the table's order.

Column: pone.0189081.s007.xlsx-Sfigure_3-Unnamed_11
Caption: (S1 Table). Samples were assayed in triplicate. Individual data points are available online in **S1 Dataset**  Individual data points files.Spreadsheet providing individual data points for the data acquired in the manuscript. Data points are divided between specific figures on distinct tabs.(XLSX)  Click here for additional data file
Genes (5): TCEAL1 HEY1 HES6 HEYL HEY2
